Paper: PMC4839675
Source: Rummagene, which extracts columns of genes from supplementary tables. Genes are given as human symbols even where the study used another organism, and not in the table's order.

Column: pone.0154108.s012.xls-S11_Table-Gene
Caption: ETS2, PSMG1, BRWD1, HMGN1, LOC102724757, LCA5L, SH3BGR, and BACE2 (Fig 9, and S10 and **S11**)  Summary of the RNA-seq evidence of biallelic expression of eleven genes mapping to a 4-Mb chromosomal region centered at the WRB gene in fifteen primary human tissues (Fig 9 in the main text is a graphical representation of these data).(XLS)  Click here for additional data file
Genes (12): LCA5L, PSMG1, SNURF, SH3BGR, BACE2, DYRK1A, GET1, ETS2, B3GALT5, HMGN1, BRWD1, KCNJ15
